Source: Rummagene, which extracts columns of genes from supplementary tables. Genes are given as human symbols even where the study used another organism, and not in the table's order.

Genes (6): GPANK1, PRB3, C6orf47, CLIC1, BAG6, MSH5
Column: 41598_2025_Article_2200.nxml-Table_6-Generator

Paper: PMC12089467
